Source: Rummagene, which extracts columns of genes from supplementary tables. Genes are given as human symbols even where the study used another organism, and not in the table's order.

Genes (2123): A1BG, A2M, ABAT, ABCA2, ABCA5, ABCC3, ABCC8, ABI3BP, ABLIM3, ABRACL, ACAN, ACBD7, ACHE, ACKR1, ACP5, ACSBG1, ACSL6, ACSS3, ACTA2, ACTG2, ACTL6B, ACTN1, ACY3, ADA2, ADAM12, ADAM22, ADAM28, ADAMTS1, ADAMTS15, ADAMTS4, ADAMTS9, ADAP1, ADARB2, ADCY1, ADCY2, ADCY5, ADCY8, ADCYAP1R1, ADGRA1, ADGRB1, ADGRB3, ADGRL2, ADGRV1, ADHFE1, ADIRF, ADM, ADORA3, ADRA1A, AEBP1, AFAP1L2, AFF2, AGAP2, AGT, AGTRAP, AHNAK2, AHR, AIF1, AIFM3, AK5, AKAP12, AKAP19, AKR1C1, AKR1C3, ALDH1A1, ALDH2, ALDH5A1, ALDOC, ALOX5, ALOX5AP, AMER2, AMER3, AMH, AMOT, AMOTL2, AMPH, AMZ1, ANG, ANGPT2, ANGPTL2, ANGPTL4, ANK3, ANKRD22, ANKRD65, ANKS1B, ANLN, ANOS1, ANTXR2, ANXA1, ANXA2, ANXA5, AP3B2, APBB1IP, APC2, APLN, APLNR, APLP1, APOBEC3C, APOBEC3G, APOC1, APOC2, APOD, APOE, APOL1, APOL4, AQP4, ARAP3, ARC, ARFGEF3, ARHGAP11A, ARHGAP18, ARHGAP36, ARHGAP44, ARHGDIB, ARHGDIG, ARID5A, ARL4A, ARL4C, ARPC1B, ARPP21, ARRDC2, ASCL1, ASF1B, ASIC1, ASIC4, ASPA, ASPDH, ASPHD1, ASPM, ASS1, ATCAY, ATF3, ATF5, ATOH8, ATP13A4, ATP1A2, ATP1A3, ATP1B1, ATP2B2, ATP6V1G2, ATP8A1, ATP9A, ATRNL1, AURKA, AURKB, AZGP1, B2M, B3GALT2, B3GAT1, B3GAT2, B3GNT5, B4GALNT1, BACE2, BAIAP3, BASP1, BBOX1, BCAN, BCAS1, BCAT1, BCL11A, BCL2A1, BCL2L12, BCL2L2-PABPN1, BCL3, BCL7A, BEGAIN, BEST3, BEX1, BEX2, BEX5, BGN, BHLHE40, BHLHE41, BICDL1, BIRC5, BLM, BMP2, BMP8B, BOK, BRINP1, BRINP2, BRINP3, BRSK2, BSCL2, BST2, BTBD17, BTN3A2, BTNL9, BUB1, BUB1B, C11orf96, C14orf132, C16orf89, C1QA, C1QB, C1QC, C1QL1, C1QTNF1, C1QTNF4, C1QTNF5, C1QTNF6, C1R, C1RL, C1S, C1orf162, C1orf54, C2, C2orf80, C3, C3AR1, C3orf70, C4A, C4B, C5AR1, C7, CA10, CA11, CA12, CA14, CA2, CA3, CA4, CA9, CABLES1, CABP1, CACNA1A, CACNG2, CACNG4, CADM2, CADM3, CADPS, CADPS2, CALB1, CALB2, CALCRL, CALD1, CALHM6, CALN1, CALU, CALY, CAMK2A, CAMK2B, CAMK2G, CAMK2N2, CAMK4, CAMKV, CAMSAP3, CAP2, CAPG, CAPN3, CAPN5, CARD16, CARD19, CARNS1, CASKIN1, CASP1, CASP4, CASP8, CASQ1, CASTOR2, CAV1, CAV2, CAVIN1, CAVIN2, CAVIN3, CBLN1, CBLN2, CBR1, CBS, CCDC3, CCDC85A, CCK, CCL2, CCL3, CCL3L1, CCL3L3, CCL4, CCL4L1, CCL4L2, CCL5, CCN1, CCN2, CCNA2, CCNB1, CCNB2, CCND1, CCND2, CCNI2, CCR1, CD14, CD151, CD163, CD22, CD248, CD276, CD300A, CD302, CD36, CD37, CD38, CD4, CD44, CD48, CD52, CD53, CD58, CD63, CD68, CD74, CD84, CD86, CD93, CD99, CDC20, CDC45, CDC6, CDCA3, CDCA5, CDCA7, CDCA7L, CDCA8, CDH10, CDH11, CDH13, CDH18, CDH20, CDH22, CDH8, CDHR1, CDK1, CDK18, CDK2, CDK5R1, CDK5R2, CDKN1A, CDKN1C, CDKN2A, CDKN2B, CDKN2C, CDKN3, CEBPA, CEBPB, CEBPD, CELF3, CELF4, CELF5, CELSR1, CELSR3, CEND1, CENPA, CENPF, CENPK, CENPM, CENPU, CENPV, CENPW, CEP55, CERCAM, CES4A, CFAP126, CFAP276, CFAP90, CFD, CFH, CFI, CH25H, CHADL, CHD5, CHD7, CHGA, CHGB, CHI3L1, CHI3L2, CHL1, CHRDL1, CHRM1, CHRM3, CHRM4, CHRNA4, CHRNA9, CHRNB2, CHST1, CHST2, CHST6, CHST9, CIITA, CIMAP1B, CIMAP3, CITED1, CKAP2L, CKMT1A, CKMT1B, CKS2, CLCF1, CLDN10, CLDN11, CLEC18A, CLEC18B, CLEC2B, CLEC2L, CLEC3B, CLEC5A, CLEC7A, CLGN, CLIC1, CLSTN2, CLVS1, CLVS2, CMTM5, CNDP1, CNGA3, CNN1, CNN2, CNN3, CNP, CNR1, CNTFR, CNTN1, CNTN2, CNTN3, CNTNAP2, CNTNAP4, COBL, COL11A1, COL16A1, COL18A1, COL1A1, COL1A2, COL20A1, COL22A1, COL27A1, COL28A1, COL3A1, COL4A1, COL4A2, COL5A1, COL5A2, COL5A3, COL6A1, COL6A2, COL6A3, COL8A1, COL9A1, COL9A2, COL9A3, COLEC12, COPZ2, CORO6, COX7A1, COXFA4L2, CP, CPE, CPLX1, CPLX2, CPNE4, CPNE5, CPNE6, CPQ, CPVL, CPXM1, CRABP1, CRB2, CREB3L1, CREG2, CRHBP, CRISPLD1, CRLF1, CRTAC1, CRY2, CRYAB, CRYM, CSDC2, CSF1R, CSMD3, CSPG4, CSPG5, CSRP1, CSRP2, CST3, CSTA, CTHRC1, CTNNA3, CTSC, CTSH, CTSK, CTSS, CTSZ, CTTNBP2, CTXN1, CUX2, CX3CR1, CXCL10, CXCL14, CXCL2, CXCL8, CXCR4, CXXC4, CYB561, CYB5R2, CYBA, CYBB, CYGB, CYP2J2, DAAM2, DAPL1, DBNDD1, DBNDD2, DCLK1, DCN, DCX, DDIT4, DDN, DDR2, DDX25, DDX3Y, DENND2D, DEPP1, DES, DGCR6, DGKB, DGKG, DHCR24, DHRS3, DHRS9, DIO2, DIRAS2, DIRAS3, DISP3, DLG2, DLGAP1, DLGAP3, DLGAP5, DLL1, DLL3, DLX1, DMKN, DMTN, DNAH17, DNAJA4, DNAJC6, DNALI1, DNM1, DOC2A, DOCK5, DOK6, DPEP1, DPP10, DPYD, DRAXIN, DRC11, DSCAM, DSCAML1, DTL, DTX4, DUSP1, DUSP26, DUSP4, DUSP5, DUSP6, DYNC1I1, DYNLT3, ECE1, ECHDC2, ECM2, ECRG4, ECSCR, ECT2, EDA2R, EDIL3, EDN3, EDNRA, EDNRB, EEF1A2, EEPD1, EFEMP1, EFEMP2, EFHD1, EFNB2, EGFR, EGR1, EGR2, EGR3, EHD2, EHD4, EIF1AY, ELAVL2, ELAVL4, ELFN2, ELMO1, ELMOD1, ELN, ELOVL2, EMILIN1, EMILIN2, EMILIN3, EMP1, EMP3, EMX2, EN1, ENC1, ENG, ENHO, ENPEP, ENPP2, ENPP5, ENPP6, ENTPD2, ENTREP1, EPB41L3, EPCIP, EPHB1, EPHB6, EPSTI1, ERAP2, ERBB3, ERBB4, ERICH3, ERMN, ESM1, ESPL1, ETNPPL, ETV1, ETV4, ETV5, EVA1B, EVA1C, EVI2A, EVI2B, EYA1, EYA2, EZH2, F13A1, F2R, F3, F5, FA2H, FABP3, FABP5, FABP7, FADS2, FAIM2, FAM107A, FAM110B, FAM111B, FAM114A1, FAM131C, FAM133A, FAM163B, FAM167A, FAM181A, FAM181B, FAM187A, FAM20A, FAM20C, FAM222A, FAM241B, FAM50B, FAM81A, FANCI, FAS, FBLIM1, FBLL1, FBLN1, FBLN5, FBLN7, FBP1, FBXL16, FBXO17, FBXO2, FBXO32, FCER1G, FCGBP, FCGR1A, FCGR2A, FCGR2B, FCGR2C, FCGR3A, FERMT1, FERMT3, FGF1, FGF12, FGF13, FGF14, FGFBP3, FGFR2, FGFR3, FGFRL1, FGL2, FHL2, FHL3, FIBIN, FILIP1L, FKBP10, FKBP5, FKBP9, FLNA, FLNC, FLRT1, FMOD, FN1, FNDC10, FNDC5, FOLH1, FOLR2, FOS, FOSB, FOSL1, FOSL2, FOXG1, FOXJ1, FOXM1, FPR1, FPR3, FRMD3, FRRS1L, FSTL1, FSTL5, FTL, FUCA2, FUT9, FXYD1, FXYD5, FXYD6, FXYD7, FYB1, FZD7, G0S2, GABBR1, GABBR2, GABRA1, GABRA2, GABRA3, GABRA5, GABRB1, GABRB3, GABRD, GABRG1, GABRG2, GAD1, GADD45A, GADD45B, GADD45G, GAL3ST1, GALNT13, GALNT15, GALNT16, GALNT17, GALNT8, GALNT9, GALR1, GAP43, GAREM2, GAS1, GAS2L3, GASK1B, GATM, GBP1, GBP2, GBP3, GBX2, GDA, GDAP1L1, GDF10, GDF15, GEM, GFAP, GFPT2, GFRA1, GFRA2, GGTA1, GJA1, GJB1, GJC1, GJC2, GLB1L2, GLCCI1, GLDN, GLIPR1, GLIS3, GLMP, GLUD1, GMFG, GMPR, GNAL, GNG12, GNG3, GNG4, GNG5, GNLY, GOLGA8B, GP1BB, GPC2, GPC5, GPD1, GPIHBP1, GPNMB, GPR158, GPR17, GPR27, GPR3, GPR34, GPR37, GPR37L1, GPR62, GPR65, GPR75, GPRC5A, GPRIN1, GPSM3, GPX3, GPX8, GRAMD1B, GRB14, GRIA1, GRIA2, GRIA4, GRID2, GRIK1, GRIK2, GRIK3, GRIN1, GRIN2A, GRIN2C, GRM3, GRM5, GSAP, GSDMD, GSG1L, GSTM5, GSTT1, GSX1, GTSE1, GYG2, GYPC, H1-2, H2AC19, H2AC25, H2AC6, H2AJ, H2BC12, H2BC5, H4C11, HAMP, HAP1, HAPLN1, HAPLN2, HAS2, HAVCR2, HBA1, HBA2, HBB, HCLS1, HCN2, HCST, HDHD3, HEPH, HES4, HES5, HES6, HEXB, HEYL, HFE, HGF, HHATL, HIF3A, HIP1R, HIPK2, HJURP, HK2, HLA-A, HLA-B, HLA-C, HLA-DMA, HLA-DMB, HLA-DOA, HLA-DPA1, HLA-DPB1, HLA-DQA1, HLA-DQB1, HLA-DRA, HLA-DRB1, HLA-DRB5, HLA-F, HLF, HMGCLL1, HMGCS1, HMOX1, HMSD, HMX1, HOPX, HOXA10, HOXA7, HOXB7, HOXD3, HOXD4, HOXD8, HOXD9, HP, HPCA, HPCAL4, HPR, HPSE2, HR, HRH1, HRH3, HS3ST1, HS3ST2, HS3ST4, HS6ST2, HSD17B6, HSPA1B, HSPA2, HSPA6, HSPB1, HSPB2, HSPB6, HSPB8, HSPG2, HTATIP2, HTRA3, IBSP, ICAM1, ICAM5, ICOSLG, ID1, ID3, ID4, IER2, IER3, IER5L, IFI16, IFI30, IFI44, IFI44L, IFI6, IFITM1, IFITM10, IFITM2, IFITM3, IGF2, IGF2BP3, IGFBP2, IGFBP3, IGFBP4, IGFBP5, IGFBP6, IGFBP7, IGFBPL1, IGFN1, IGSF1, IGSF21, IGSF3, IGSF6, IGSF9B, IKBIP, IL13RA1, IL13RA2, IL17D, IL18, IL1B, IL1R1, IL1RAP, IL32, IL6, INA, INAFM1, INSM1, INSYN1, INSYN2B, IP6K3, IQCJ-SCHIP1, IQGAP1, IQGAP2, IQGAP3, IQSEC3, IRAG1, IRF1, IRX1, IRX2, ISG15, ISG20, ISLR, ISYNA1, ITGA1, ITGA3, ITGA4, ITGA5, ITGA7, ITGB1, ITGB2, ITGB4, ITGB5, ITPKA, ITPRIPL1, JAKMIP1, JPH3, JPH4, JUN, JUNB, KANK2, KBTBD11, KCNB1, KCNC2, KCND2, KCNE3, KCNE4, KCNF1, KCNG1, KCNH3, KCNH8, KCNIP1, KCNIP2, KCNIP3, KCNIP4, KCNJ11, KCNJ16, KCNJ4, KCNJ9, KCNK1, KCNK3, KCNN1, KCNN2, KCNN3, KCNQ2, KCTD4, KDELR1, KDM5D, KIAA0040, KIF15, KIF18B, KIF19, KIF1A, KIF20A, KIF21B, KIF23, KIF2C, KIF4A, KIF5A, KIF6, KIFC1, KIRREL3, KIT, KLF15, KLHDC8A, KLHL25, KLHL26, KLHL32, KLHL4, KLK6, KLRC2, KLRC3, KLRC4, KLRK1, KNDC1, L1CAM, LAIR1, LAMA4, LAMB1, LAMB2, LAMC1, LAMC3, LAMP5, LAPTM5, LASP1NB, LAT2, LBH, LCAT, LCNL1, LCP1, LCP2, LDB3, LDHA, LFNG, LGALS1, LGALS3, LGALS3BP, LGALS9, LGI1, LGI3, LGI4, LGR5, LHFPL3, LHFPL4, LHPP, LHX2, LIF, LIFR, LILRA4, LILRB1, LILRB4, LIMS2, LINGO1, LIPE, LIPG, LIX1, LMNA, LMNB1, LMO1, LMO2, LMO3, LMTK1, LNX1, LOX, LOXL1, LOXL2, LPAR1, LPAR5, LPAR6, LPL, LRATD2, LRFN5, LRIG1, LRP2, LRP4, LRRC17, LRRC25, LRRC32, LRRC3B, LRRC55, LRRN1, LRRN4CL, LRRTM1, LRRTM2, LRRTM3, LRRTM4, LTBP1, LTBP4, LTBR, LTF, LUM, LUZP2, LXN, LY6H, LY86, LY96, LYN, LYPD1, LYVE1, LYZ, LZTS1, MACROH2A2, MAD2L1, MAFB, MAFF, MAG, MAL, MAN1C1, MAOB, MAP2, MAP3K6, MAP3K7CL, MAP6D1, MAP7, MAPK8IP2, MAPT, MARVELD1, MARVELD3, MASP1, MAST1, MATN2, MBP, MCAM, MCF2, MCF2L2, MCHR1, MCM2, MCUB, MDFI, MDFIC, MDK, ME1, MEGF10, MEGF11, MELK, MEST, MEX3A, MFAP2, MFAP4, MGAT4C, MGAT5B, MGP, MGST1, MICAL2, MICALL2, MILR1, MKI67, MKX, MLC1, MLIP, MMD2, MMP11, MMP14, MMP16, MMP17, MMP19, MMP2, MMP24, MMP9, MN1, MNDA, MOBP, MOG, MOXD1, MPPED1, MPZL2, MRAP2, MRC1, MRC2, MRO, MS4A4A, MS4A6A, MS4A7, MSMP, MSN, MSR1, MST1, MSTN, MT1A, MT1E, MT1F, MT1G, MT1M, MT1X, MT2A, MT3, MTHFD2, MTMR11, MTMR7, MTURN, MUC1, MUSTN1, MVP, MX1, MX2, MXD3, MXRA5, MXRA8, MYADM, MYBL2, MYBPC1, MYCL, MYCN, MYD88, MYL12A, MYL9, MYLK, MYO1B, MYO1F, MYOF, MYORG, MYRF, MYT1, MYT1L, NALCN, NALF1, NAMPT, NAP1L2, NAP1L3, NAT16, NCALD, NCAN, NCAPG, NCAPH, NCF1, NCKAP1L, NCOR2, NDC80, NDRG1, NDRG2, NDRG4, NEBL, NECAB1, NECAB2, NECTIN2, NEFH, NEFL, NEFM, NEGR1, NEK2, NEK6, NELL2, NES, NET1, NETO1, NETO2, NEU4, NEURL1, NEUROD1, NEUROD2, NGEF, NGFR, NIBAN1, NICOL1, NID1, NINJ2, NIPAL3, NKAIN1, NKAIN2, NKAIN3, NKAIN4, NKD1, NKX6-2, NLGN4Y, NLRC5, NMB, NMI, NMNAT2, NMNAT3, NNAT, NNMT, NOG, NOX4, NPC2, NPIPA3, NPIPA5, NPIPA7, NPM2, NPNT, NPPA, NPTX1, NPTX2, NPTXR, NPY, NR2E1, NR2F2, NRG1, NRG3, NRGN, NRM, NRN1, NRP1, NRP2, NRSN1, NRXN1, NRXN3, NSG1, NSG2, NT5E, NTN4, NTNG2, NTRK2, NTSR2, NUF2, NUPR1, NUSAP1, NXPH1, NXPH4, OAF, OAS1, OAS2, OCIAD2, OGDHL, OLFM1, OLFML2A, OLFML2B, OLFML3, OLIG1, OLIG2, OLR1, OMG, OPALIN, OPCML, OPHN1, OPLAH, OSBPL3, OSM, OSMR, OXTR, P2RX7, P2RY1, P2RY12, P3H1, P3H2, P4HA2, PABPC1L, PABPC5, PACSIN1, PADI2, PAIP2B, PAK3, PAK5, PALM3, PAMR1, PAPLN, PAQR6, PAQR8, PARM1, PARP12, PARP9, PARVG, PBK, PCBP3, PCDH11X, PCDH15, PCDH18, PCDH7, PCDH8, PCDHB16, PCDHB2, PCDHB5, PCDHB7, PCDHB8, PCDHGA1, PCDHGA10, PCDHGA9, PCDHGB1, PCDHGB2, PCDHGB7, PCDHGC3, PCDHGC4, PCLAF, PCOLCE, PCOLCE2, PCP4, PCP4L1, PCSK1, PCSK1N, PCSK2, PCSK6, PDE1A, PDE1C, PDE2A, PDE8B, PDGFA, PDGFD, PDGFRA, PDIA2, PDIA4, PDIA5, PDK4, PDLIM1, PDLIM3, PDLIM4, PDLIM7, PDPN, PDXP, PDZD4, PEG10, PEG3, PENK, PER1, PEX5L, PGAM2, PGAP4, PGF, PGGHG, PGM2L1, PHACTR1, PHACTR3, PHF21B, PHKG1, PHLDA1, PHLDA2, PHYHD1, PHYHIP, PHYHIPL, PI16, PID1, PIGY, PIM1, PIMREG, PINLYP, PIP4K2A, PIPOX, PIR, PIRT, PKIB, PLA2G5, PLAAT3, PLAAT4, PLAT, PLAU, PLAUR, PLBD1, PLCB1, PLCH2, PLD4, PLEK, PLEKHA4, PLEKHB1, PLEKHG2, PLEKHH1, PLIN2, PLK1, PLK2, PLLP, PLOD1, PLOD2, PLP1, PLP2, PLPP2, PLPP4, PLPPR1, PLPPR3, PLPPR4, PLS3, PLSCR1, PLVAP, PLXND1, PMP22, PNCK, PNMA3, PNMA6A, PNPLA4, POGLUT3, POPDC3, POSTN, POU3F4, PPFIA2, PPIC, PPL, PPP1R14A, PPP1R14C, PPP1R15A, PPP1R16B, PPP1R1A, PPP1R1B, PPP2R2C, PPP4R4, PRC1, PRCD, PRDM8, PRKCB, PRODH, PROS1, PRPH, PRPS2, PRR18, PRRT2, PRSS23, PRSS3, PRSS35, PSD, PSD2, PSMB8, PSMB9, PSORS1C1, PSRC1, PSTPIP1, PTAFR, PTCH1, PTGDS, PTGFRN, PTGS1, PTN, PTP4A3, PTPN5, PTPN6, PTPRC, PTPRD, PTPRN, PTPRT, PTTG1, PTX3, PVALB, PYCARD, PYGL, PYGM, QNG1, RAB11FIP4, RAB27B, RAB32, RAB33A, RAB34, RAB36, RAB3A, RAB3C, RAB40B, RAB42, RAC2, RAD51, RAD51AP1, RADX, RALYL, RAMP3, RANBP3L, RAP1GAP, RAPGEF4, RAPGEF5, RARRES2, RASAL1, RASD1, RASGEF1A, RASGEF1C, RASGRF1, RASGRP1, RASL10A, RASL11B, RASL12, RASSF2, RBFOX1, RBFOX3, RBM47, RBMS1, RBP1, RBP4, RBP7, RBPMS, RCAN2, RCN3, RCOR2, RDH10, REC8, RELN, REPS2, RERGL, RFTN1, RFTN2, RGMB, RGN, RGR, RGS1, RGS14, RGS16, RGS20, RGS3, RGS4, RGS6, RGS7, RGS9, RHBDF1, RHBDF2, RHBDL3, RHOC, RHOJ, RIIAD1, RIMBP2, RIMS1, RIMS2, RIMS4, RIN1, RIPPLY2, RIT2, RLBP1, RNASE1, RNASE2, RNASE4, RNASE6, RNASET2, RND1, RND2, RND3, RNF135, RNF175, ROBO2, RPE65, RPH3A, RPL39L, RPRM, RPS17, RPS4Y1, RPSA2, RRM2, RTN1, RTN4R, RTN4RL2, RUBCNL, RUNDC3A, RUNX1, RXRG, S100A1, S100A10, S100A11, S100A13, S100A16, S100A3, S100A4, S100A6, S100A8, S100A9, S100B, S1PR3, S1PR5, SACK1D, SALL3, SAMD11, SAMD9L, SAMSN1, SAPCD2, SASH3, SAT1, SATB1, SBK1, SCAMP5, SCD, SCG2, SCG3, SCG5, SCIN, SCN1B, SCN2B, SCN3A, SCN3B, SCN4B, SCRT1, SCUBE2, SDC1, SDC2, SDC4, SDS, SEC14L5, SEC24D, SECTM1, SEL1L3, SELENBP1, SELENOM, SELENOP, SELL, SEMA3F, SEMA5A, SEMA5B, SEMA6B, SERINC2, SERINC5, SERP2, SERPINA1, SERPINA3, SERPINA5, SERPINB1, SERPINB8, SERPINE1, SERPINF1, SERPING1, SERPINH1, SERPINI1, SEZ6, SEZ6L, SEZ6L2, SFRP2, SFRP4, SFTPC, SGK1, SGO1, SGSM1, SH3GL2, SH3GL3, SHANK1, SHANK2, SHC3, SHCBP1, SHD, SHISA6, SHISA7, SHISA9, SHISAL1, SHOX2, SHTN1, SIGLEC14, SIGLEC8, SIGLEC9, SIM2, SIX1, SKAP2, SLA, SLAIN1, SLAMF8, SLC11A1, SLC12A4, SLC12A5, SLC14A1, SLC15A2, SLC15A3, SLC16A3, SLC16A4, SLC16A9, SLC17A7, SLC1A1, SLC1A2, SLC1A4, SLC1A5, SLC1A6, SLC24A2, SLC24A4, SLC25A18, SLC25A27, SLC25A48, SLC27A3, SLC29A2, SLC2A10, SLC2A13, SLC2A3, SLC2A5, SLC31A2, SLC32A1, SLC38A1, SLC39A12, SLC39A4, SLC43A3, SLC44A5, SLC45A3, SLC47A2, SLC4A10, SLC4A4, SLC5A11, SLC6A1, SLC6A11, SLC6A15, SLC6A17, SLC7A14, SLC7A7, SLC8A2, SLC8A3, SLCO1A2, SLIT1, SLITRK1, SLITRK3, SLITRK5, SLN, SLPI, SLX1B, SMAD9, SMC4, SMIM10, SMIM18, SMIM45, SMOC1, SMPD3, SNAI2, SNAP25, SNAP91, SNCA, SNCB, SNCG, SNORC, SNTA1, SNTG1, SNX10, SNX22, SNX31, SOCS2, SOCS3, SOD2, SOD3, SORCS1, SOWAHA, SOX10, SOX11, SOX3, SOX4, SOX6, SOX8, SP100, SP140L, SPAG5, SPARCL1, SPATA6, SPC24, SPC25, SPHK1, SPHKAP, SPI1, SPMIP6, SPOCD1, SPOCK1, SPOCK3, SPON1, SPON2, SPP1, SPRY1, SPRY4, SPSB4, SPTBN2, SPX, SQOR, SRCIN1, SRGN, SRPX, SRPX2, SRRM3, SST, SSTR1, SSTR2, ST14, ST18, ST6GAL2, ST6GALNAC5, ST8SIA3, STAB1, STAC2, STC1, STC2, STEAP3, STK40, STMN2, STMN4, STOX1, STPG1, STUM, STX1B, STXBP1, STXBP6, SULF1, SULT1C4, SULT4A1, SUSD5, SV2B, SVIL, SVOP, SWAP70, SYN1, SYN2, SYN3, SYNC, SYNGR2, SYNGR3, SYNJ2, SYNJ2BP-COX16, SYNPO, SYNPR, SYP, SYT1, SYT13, SYT4, SYT5, SYT6, SYT7, SYTL2, SYTL4, TAC1, TAC3, TACC3, TAFA5, TAGLN, TAGLN2, TAGLN3, TCEA3, TCEAL2, TCEAL5, TCEAL6, TCF12, TCIM, TCIRG1, TEAD2, TEAD3, TEAD4, TENM2, TENT5A, TF, TFAP2A, TFPI, TGFB1I1, TGFB2, TGFBI, TGIF1, TGIF2-RAB5IF, THBD, THBS1, THEMIS2, THNSL2, TIMELESS, TIMP1, TIMP4, TJP2, TK1, TLCD3B, TLE2, TLR2, TM4SF1, TMBIM1, TMCC2, TMEFF1, TMEFF2, TMEM100, TMEM119, TMEM125, TMEM130, TMEM132B, TMEM132C, TMEM132E, TMEM144, TMEM151A, TMEM151B, TMEM158, TMEM160, TMEM163, TMEM176A, TMEM176B, TMEM179, TMEM235, TMEM255A, TMEM278, TMEM35A, TMEM45A, TMEM47, TMEM63A, TMIE, TMSB10, TMSB15A, TMSB4X, TMSB4Y, TMT1B, TNC, TNF, TNFAIP2, TNFAIP3, TNFAIP6, TNFRSF11B, TNFRSF12A, TNFRSF14, TNFRSF19, TNFRSF1A, TNFRSF6B, TNFSF13, TNFSF13B, TNK2, TNNT1, TNR, TOGARAM2, TOM1L1, TOP2A, TOX, TOX2, TOX3, TPD52L1, TPM2, TPM4, TPPP, TPPP3, TPX2, TRAM2, TREM1, TREM2, TRIB2, TRIL, TRIM22, TRIM36, TRIP6, TRNP1, TROAP, TSPAN11, TSPAN12, TSPAN18, TSPAN7, TSPOAP1, TSTD1, TTC12, TTC9B, TTK, TTYH2, TUB, TUBA1C, TUBA4A, TUBB4A, TUBB6, TUSC3, TWIST1, TYMP, TYMS, TYROBP, UBD, UBE2C, UBE2QL1, UBE2T, UCHL1, UCP2, UGT8, UHRF1, UNC13A, UNC5A, UNC79, UNC80, UNC93B1, UPP1, USH1C, USP43, USP49, USP54, USP9Y, UST, UTY, VAMP5, VAMP8, VASN, VASP, VAT1L, VCAM1, VCL, VEGFA, VEPH1, VGF, VIM, VIPR2, VMP1, VRK2, VSIG4, VSNL1, VSTM2A, VSTM2B, VSTM2L, VWA1, VWA5B2, VWF, VXN, WASF1, WASF3, WDR86, WEE1, WIPF3, WNK2, WNT5A, WNT7B, WSCD1, WWTR1, XAF1, XKR8, YAP1, YBX3, YPEL4, ZACN, ZBTB16, ZCCHC12, ZDHHC11, ZDHHC11B, ZDHHC12, ZDHHC22, ZEB1, ZFP36, ZFR2, ZFY, ZNF385D, ZNF488, ZNF536, ZWINT, ZYX
Column: Table_10.xlsx-CGGA_WGCNA-Supplementary_Table_10_WGCNA_module_genes_in_CGGA_cohort
Caption: associated with PRRS and ImmuneScore, was identified in the CGGA-325 cohort (Supplementary Figure 9, **Supplementary Table 10**)  Click here for additional data file

Genes (9): ACTB, CASP5, GSDMB, GZMA, GZMB, MEFV, NLRC4, SARM1, STAT3
Column: Table_3.xlsx-Sheet1-Supplementary_Table_3_Specific_primers_used_in_RT-qPCR
Caption: were normalized to that of β-actin. The primers used for RT-qPCR are listed in **Supplementary Table 3**  Click here for additional data file

Paper: PMC9382657 (part 2 of 3)
